Source: Rummagene, which extracts columns of genes from supplementary tables. Genes are given as human symbols even where the study used another organism, and not in the table's order.

Genes (6): BAG6, C6orf47, CLIC1, GPANK1, MSH5, PRB3
Column: 10389_2022_1813_MOESM1_ESM.docx-6-Q_No
Caption: from 69% in central nervous system medicines to 84% in cardiovascular medicines (Supplementary Table **5**)  (DOCX 75 kb)

Paper: PMC9849112
